Source: Rummagene, which extracts columns of genes from supplementary tables. Genes are given as human symbols even where the study used another organism, and not in the table's order.

Genes (5): UBA7 DIO2 ACKR2 MAB21L3 DIO3
Column: 12864_2021_Article_7583.nxml--Clustering_setting
Caption: assess which setting results in clusters that agree most with 670 BUSCO genes (Table **1**)  General and BUSCO benchmark statistics for homology grouping performed under setting D1 to D8D1D2D3D4D5D6D7D8

Paper: PMC8045196
